Gene lists read by software from the paper's tables and supplementary files (Rummagene). Names were converted to human gene symbols, whatever the organism studied; row order is not kept.

Genes (1150): A4GALT, A4GNT, AAGAB, AAMDC, ABCA5, ABCB9, ABCC2, ABHD10, ABHD17C, ABITRAM, ABO, ACAT1, ACD, ACP2, ACYP1, ACYP2, ADAM15, ADAMTS13, ADAMTS7, ADAMTSL4, ADH1B, AFMID, AGAP5, AGBL2, AGFG2, AIDA, AKAP13, AKAP5, ALAS1, ALDH2, AMIGO1, AMT, ANAPC13, ANGPTL7, ANKDD1A, ANKRD42, ANO10, ANXA4, ANXA9, AOC1, AOPEP, AP1M2, AP4B1, APEH, APOB, APOLD1, AQP11, AREL1, ARFRP1, ARHGAP1, ARHGAP10, ARHGAP15, ARHGAP24, ARHGAP27, ARHGAP42, ARHGEF26, ARHGEF28, ARL3, ARL4D, ARL6IP4, ARLN, ARMH3, ARNT, ARNT2, ARSA, ARVCF, AS3MT, ASAH1, ASAP3, ATG4D, ATIC, ATM, ATOX1, ATP1B1, ATP2A1, ATP2B1, ATP5MC1, ATP5MF, ATP5MK, ATP8B4, ATXN2L, ATXN7L2, BAG5, BBS7, BCAM, BCAR1, BCKDHA, BCL2L15, BCL7C, BECN1, BEST3, BET1L, BFAR, BGLAP, BLMH, BLTP3A, BLZF1, BMAL1, BMP1, BNIPL, BRCA1, BRD3, BRICD5, BROX, BSND, BTBD16, BTBD19, C12orf43, C18orf54, C1GALT1, C1QTNF4, C1orf54, C1orf74, C2orf69, C3orf38, C3orf62, C4BPA, C5orf47, C6orf163, C9orf72, CABIN1, CACFD1, CACUL1, CALCRL, CAMK1D, CAMK2D, CAMP, CAMSAP2, CARD8, CARF, CARM1, CARS2, CASQ2, CATSPERB, CAV1, CAV2, CBX5, CCDC181, CCDC30, CCDC62, CCDC7, CCDC71L, CCDC88C, CCDC90B, CCDC92, CCT2, CD164, CD28, CD46, CDA, CDC23, CDC25A, CDH13, CDHR1, CDHR4, CDK2AP1, CDK3, CDK8, CDKN2A, CDV3, CELSR2, CENPQ, CENPW, CEP250, CEP68, CEP70, CEP85, CEP85L, CERS2, CFAP119, CFAP161, CFAP206, CFAP410, CFAP70, CFDP1, CFL2, CHAF1A, CHCHD1, CHD3, CHKB, CHMP3, CHP1, CHPT1, CHRNB1, CHST13, CIAO3, CIMAP1B, CIMIP6, CISD2, CKB, CLCN6, CLEC18A, CLIP1, CLNS1A, CNNM1, CNPY2, CNPY4, CNRIP1, CNTNAP1, COG4, COG5, COG8, COL9A2, COLEC12, CORO1C, CORO6, CPEB4, CPSF7, CPT1B, CREBRF, CREM, CRHR1, CRIM1, CRIP3, CRLF3, CSNK1G3, CSTPP1, CTC1, CTDP1, CTF1, CTNNA3, CTNNAL1, CTSH, CTSK, CTSS, CTU2, CUL2, CWF19L2, CWH43, CXCR4, CYBRD1, CYP2C19, CYP4V2, CYTH1, DAG1, DAGLB, DCHS2, DCLRE1B, DCPS, DCST1, DCST2, DCUN1D4, DDB2, DDT, DDTL, DDX10, DDX19A, DDX19B, DDX56, DDX59, DDX6, DEK, DENND5A, DGKH, DGKQ, DHODH, DHX36, DHX58, DHX8, DIDO1, DISP1, DLST, DMAC2, DMPK, DMRTA1, DMWD, DNAH10, DNAL1, DNM2, DOK2, DPT, DPY19L4, DST, DTX2, DYNLT4, ECM1, EDEM2, EDNRA, EFCAB13, EFCAB5, EFEMP1, EFNA1, EFNA3, EHBP1L1, EHD4, EIF2B2, EIF2S2, EIF5A, EIF6, ELAPOR1, EMC2, ENOSF1, ENPEP, ENSA, ENTPD7, ENTREP3, EPB41L1, EPHA3, ERAP1, ERAP2, ERBB2, ERCC3, ERCC6L2, ERICH4, ESR2, ESYT3, ETFA, EXOSC10, EXOSC5, EXOSC6, F10, F11, F2, F2R, F2RL1, F5, FA2H, FADS1, FADS2, FADS3, FAIM, FAM107B, FAM117B, FAM120AOS, FAM13B, FAM149A, FAM149B1, FAM177B, FAM43A, FBF1, FBN2, FBXL19, FBXL20, FBXL22, FBXO44, FCGR2B, FCHO1, FDPS, FDX2, FEN1, FER, FES, FEZ2, FGD5, FGD6, FHL3, FHL5, FIGN, FIRRM, FKBP1A, FKBP7, FKRP, FLNB, FLT1, FNDC1, FNDC3B, FNTB, FOXF2, FOXP2, FRS2, FSBP, FTL, FTO, FUBP1, FURIN, FUT1, FUT2, FUT8, GAL3ST4, GALNT4, GATA2, GATC, GBGT1, GDF5, GDI2, GEM, GEN1, GFOD2, GFPT1, GGCX, GGT7, GIGYF2, GIT1, GJA1, GLT8D2, GMCL1, GMEB2, GNA12, GNB2, GNB4, GNGT2, GNL3, GNLY, GNMT, GOLPH3L, GP6, GPR146, GPR155, GPR160, GPR17, GPR37, GPR68, GPR84, GRAMD1A, GRB7, GRPEL1, GSDMB, GSPT1, GSS, GSTM1, GSTM4, GSTO1, GSTO2, GSTT2B, GTF2I, GTF2IRD2, GUCY1A1, GUCY1B1, GXYLT2, HAGHL, HAPLN3, HAUS6, HBP1, HDDC2, HEATR3, HECTD4, HELLS, HHEX, HHIPL1, HHIPL2, HLF, HMBS, HMGXB4, HNRNPUL1, HORMAD1, HOXB2, HOXB3, HOXB7, HP, HPR, HSD17B6, HSD3B7, HSF2, HSF2BP, HSPA4, HSPB9, HTR2A, ICA1L, IDUA, IFI35, IFT70B, IFT80, IGF1R, IGF2R, IKZF3, IL20RB, IL27, IL34, IL6R, ILRUN, INA, INKA1, INPP5B, INTS8, IP6K1, IP6K2, IPO9, IQCH, IRAK1BP1, IREB2, IRF5, IRS1, ISOC1, ITGB1, ITPRIP, JAZF1, JCAD, JMJD7, JPH4, KANK2, KAT8, KBTBD6, KBTBD7, KCND3, KCNE2, KCNH2, KCNH4, KCNIP2, KCNK5, KCNN3, KCTD14, KCTD18, KDM1B, KDM3B, KDM6B, KIAA0586, KIF3C, KIFAP3, KLC1, KLF12, KLHL35, KLKB1, KMT5A, KNTC1, KPNA4, KRI1, L3MBTL3, LAMTOR4, LAMTOR5, LCAT, LEF1, LIME1, LIMS2, LIPA, LIPC, LMAN1, LMF2, LMOD1, LNPEP, LONP2, LOXL4, LPA, LPL, LRAT, LRCH1, LRP1, LRP4, LRRC10, LRRC3, LRRC34, LRRC37A, LTK, LUC7L2, MAD2L1, MADD, MAFF, MAGI3, MAIP1, MAMDC2, MAMSTR, MANBA, MAP1LC3A, MAP1S, MAP3K11, MAP3K2, MAP4, MAPK12, MAPKAPK5, MAPKBP1, MAPT, MARCHF2, MARK3, MAT2A, MAX, MBD2, MBLAC1, MCL1, MCM4, MECOM, MED19, MEF2D, MEI1, MEPCE, METTL18, METTL8, MEX3C, MFGE8, MFN1, MGA, MGAT3, MIA3, MIEF1, MIF, MKRN2, MKX, MLH3, MMUT, MORF4L1, MOV10L1, MPDU1, MPHOSPH6, MPHOSPH9, MPND, MRAS, MRFAP1, MRPL35, MRPL38, MRPL9, MRPS16, MRPS21, MRPS6, MSL2, MST1R, MTAP, MTCH2, MTCL1, MTHFD1, MTHFD1L, MTHFR, MTMR11, MTOR, MTRFR, MUC1, MXD4, MXRA7, MYBPC3, MYH7, MYH7B, MYNN, MYO1C, MYO1F, MYOZ1, N4BP2L2, NAA25, NAA38, NAA80, NACA, NAGLU, NBEAL1, NBEAL2, NBR1, NCOA6, NDRG3, NDST2, NDUFB10, NECTIN2, NEK4, NEK9, NEO1, NEURL1, NEURL4, NFATC2IP, NFS1, NFU1, NFYC, NIP7, NKPD1, NLRC3, NME2, NME6, NME7, NMT2, NOC3L, NPAT, NPC1, NPC1L1, NPM2, NPM3, NR1H3, NR2C1, NRBF2, NREP, NRP1, NSF, NSG2, NT5C1A, NT5C2, NT5DC2, NTMT2, NTN5, NUP160, NUPR1, NXT1, OBP2B, OCIAD1, OGFOD2, OLFM2, OLFML3, OPRL1, OR51B6, OR51E1, ORMDL3, OSBP2, OSR1, PABPC4, PACSIN3, PAFAH1B1, PALMD, PAPLN, PARN, PARP1, PARP12, PBXIP1, PCCB, PCGF6, PCID2, PCM1, PCNX3, PCSK9, PDCD11, PDCD2, PDE5A, PDF, PDGFD, PDLIM7, PDPR, PDXK, PEMT, PEX6, PFKFB2, PFKFB4, PGAP3, PGF, PGP, PHACTR1, PHACTR4, PHC3, PHLDB2, PHTF1, PIBF1, PIGU, PIGV, PIK3CB, PILRA, PILRB, PITX3, PKD1L3, PLA2G4B, PLA2G6, PLAU, PLCE1, PLCXD2, PLEKHG3, PLEKHH3, PLEKHM1, PLEKHO2, PLN, PMF1, PNMT, POC1B, POFUT4, POGLUT3, POGZ, POLE3, POLI, POLR2J, POLR3H, POM121C, POP5, POT1, PPFIA4, PPFIBP2, PPIL6, PPP1CB, PPP1R13B, PPP1R14A, PPP1R1B, PPP1R3G, PPP3R1, PRAM1, PREX1, PRKAR1A, PRKAR2B, PRKCE, PRKCI, PRKD2, PRKD3, PRKRA, PRMT7, PROB1, PROC, PROCR, PROK1, PROSER2, PROX2, PROZ, PRPF6, PRPSAP2, PRRX1, PRSS53, PSMA4, PSMA5, PSMB1, PSMB4, PSMB5, PSMB7, PSMC3, PSMD13, PSMD4, PSRC1, PTK2, PTP4A2, PTPMT1, PTPN22, PTPRJ, PVRIG, PXMP4, QPCTL, R3HCC1L, RAB15, RAB1A, RAB23, RAB30, RAB44, RAB5C, RAC1, RAD51AP2, RAI1, RALGDS, RAPSN, RASGRP1, RASIP1, RBFOX2, RBL1, RBM17, RBM5, RBM6, RCC1L, RDH5, RDX, REEP1, REEP2, RELT, RETREG3, REXO4, RFTN2, RFWD3, RFX7, RGL3, RGS19, RGS3, RHOT1, RIBC2, RIC8A, RIIAD1, RIN1, RIOK3, RIOX1, RMC1, RMP24, RND2, RNF114, RNF123, RNF144B, RNF166, RNF181, RNF40, RNF43, RNFT1, RPA1, RPAP1, RPN1, RPS2, RPS6KL1, RRBP1, RRP12, RRP1B, RSL1D1, RSRC2, RTEL1, RTN4RL1, RUNDC1, S1PR5, SAMHD1, SATB2, SBK1, SBNO1, SCAND1, SCARA5, SCARB1, SCD, SCGB1C1, SCHIP1, SCMH1, SCN10A, SCRN2, SCRN3, SCYL3, SDCBP2, SEC24C, SEC31A, SEC62, SELE, SELENOO, SELL, SELP, SEMA3F, SEMA4A, SEMA5A, SENP7, SERINC1, SERPINF1, SETD1A, SETDB1, SF3A3, SF3B1, SF3B3, SFR1, SGF29, SH2B1, SH3PXD2A, SHBG, SHISA4, SHISA5, SHROOM3, SIK3, SIPA1, SIRAL2, SIRT3, SIRT4, SKAP1, SLC10A4, SLC12A2, SLC12A4, SLC12A7, SLC16A1, SLC16A4, SLC20A2, SLC22A1, SLC22A3, SLC22A5, SLC25A32, SLC25A35, SLC25A44, SLC26A4, SLC27A2, SLC27A6, SLC2A11, SLC2A12, SLC2A4RG, SLC2A6, SLC2A9, SLC35D4, SLC35F1, SLC37A4, SLC38A3, SLC39A13, SLC44A2, SLC4A7, SLC5A3, SLC71A2, SLK, SMARCA4, SMC1B, SMC4, SMC6, SMCHD1, SMIM43, SMIM8, SMPD2, SMPDL3A, SMYD4, SNF8, SNRPC, SNRPD2, SNTB2, SNX27, SORT1, SPATS2L, SPDYA, SPDYE6, SPOCD1, SPON1, SPPL3, SPSB1, SPTBN1, SPTBN5, SRC, SREBF1, SRMS, SRR, SSC4D, SSH2, SSPN, STAG3, STAT3, STIM1, STK31, STKLD1, STMN3, STN1, STX17, STX19, STX1B, STX4, STXBP5, SULT1A2, SURF1, SURF2, SURF6, SUSD2, SWAP70, SYMPK, SYNE1, SYNE2, SYNPO2L, SYPL2, TAB1, TAB2, TAF1A, TAGLN3, TARS2, TBX20, TC2N, TCEA2, TCEA3, TCF21, TCL1A, TCTA, TDRD10, TEN1, TENT2, TERF1, TERF2, TERF2IP, TEX9, TGS1, THBS3, THOC5, THRB, TIMP3, TIPARP, TJP2, TK2, TLCD5, TLDC2, TLR3, TMCC3, TMED4, TMED5, TMED6, TMEM106A, TMEM106B, TMEM116, TMEM150A, TMEM170A, TMEM176A, TMEM184B, TMEM258, TMEM68, TMEM94, TNFRSF13C, TNFRSF6B, TNFSF12, TNKS, TNNT3, TOM1, TOM1L2, TP53INP1, TP53INP2, TPMT, TRAF1, TRAFD1, TRAPPC14, TRIM59, TRIM65, TRMT13, TRMT61B, TRPC4AP, TSC22D4, TSNAXIP1, TSPAN15, TSPAN3, TTC21A, TTC27, TTLL6, TUBG2, TUFM, TYMP, TYRO3, TYW5, UBA7, UBAP1, UBE2D3, UBE2G1, UBE2R2, UBE2Z, UBL4B, UCKL1, UFD1, UFL1, UNC119B, UNC13D, UPK3B, UQCC1, UQCC5, USP34, USP36, USP38, USP39, USP53, USP54, USP8, UTP11, UTP15, UTP18, VAMP2, VAMP5, VAT1, VCL, VDAC2, VEZT, VGLL2, VIPR2, VIRMA, VKORC1, VPS11, VPS37B, VPS4A, VSNL1, WBP2, WDR48, WDR88, WIPF1, WNT3, WWP2, XCL1, XCL2, XPO6, XPO7, XXYLT1, YBX1, YLPM1, ZBTB1, ZBTB25, ZBTB38, ZBTB46, ZBTB7B, ZC2HC1C, ZCCHC14, ZCCHC7, ZCCHC8, ZCWPW1, ZDHHC18, ZEB2, ZFHX3, ZFYVE1, ZKSCAN1, ZMYND10, ZNF10, ZNF236, ZNF257, ZNF292, ZNF3, ZNF304, ZNF408, ZNF43, ZNF571, ZNF589, ZNF646, ZNF652, ZNF664, ZNF668, ZNF676, ZNF749, ZNF827, ZNF98, ZNG1A, ZPR1, ZZEF1
Column: 41467_2025_63707_MOESM18_ESM.xlsx-Supplementary_Data_16-Unnamed_2

Genes (1153): A4GALT, A4GNT, AAGAB, AAMDC, ABCA5, ABCB9, ABCC2, ABHD10, ABHD17C, ABITRAM, ABO, ACAT1, ACD, ACP2, ACYP1, ACYP2, ADAM15, ADAMTS13, ADAMTS7, ADAMTSL4, ADH1B, AFMID, AGAP5, AGBL2, AGFG2, AIDA, AKAP13, AKAP5, ALAS1, ALDH2, AMIGO1, AMT, ANAPC13, ANGPTL7, ANKDD1A, ANKRD42, ANO10, ANXA4, ANXA9, AOC1, AOPEP, AP1M2, AP4B1, APEH, APOB, APOLD1, AQP11, AREL1, ARFRP1, ARHGAP1, ARHGAP10, ARHGAP15, ARHGAP24, ARHGAP27, ARHGAP42, ARHGEF26, ARHGEF28, ARL3, ARL4D, ARL6IP4, ARLN, ARMH3, ARNT, ARNT2, ARSA, ARVCF, AS3MT, ASAH1, ASAP3, ASB3, ATG4D, ATIC, ATM, ATOX1, ATP1B1, ATP2A1, ATP2B1, ATP5MC1, ATP5MF, ATP5MK, ATP8B4, ATXN2L, ATXN7L2, BAG5, BBS7, BCAM, BCAR1, BCKDHA, BCL2L15, BCL7C, BECN1, BEST3, BET1L, BFAR, BGLAP, BLMH, BLTP3A, BLZF1, BMAL1, BMP1, BNIPL, BRCA1, BRD3, BRICD5, BROX, BSND, BTBD16, BTBD19, C12orf43, C18orf54, C1GALT1, C1QTNF4, C1orf54, C1orf74, C2orf69, C3orf38, C3orf62, C4BPA, C5orf47, C6orf163, C9orf72, CABIN1, CACFD1, CACUL1, CALCRL, CAMK1D, CAMK2D, CAMP, CAMSAP2, CARD8, CARF, CARM1, CARS2, CASQ2, CATSPERB, CAV1, CAV2, CBX5, CCDC181, CCDC30, CCDC62, CCDC7, CCDC71L, CCDC88C, CCDC90B, CCDC92, CCT2, CD164, CD28, CD46, CDA, CDC23, CDC25A, CDH13, CDHR1, CDHR4, CDK2AP1, CDK3, CDK8, CDKN2A, CDV3, CELSR2, CENPQ, CENPW, CEP250, CEP68, CEP70, CEP85, CEP85L, CERS2, CFAP119, CFAP161, CFAP206, CFAP410, CFAP70, CFDP1, CFL2, CHAF1A, CHCHD1, CHD3, CHKB, CHMP3, CHP1, CHPT1, CHRNB1, CHST13, CIAO3, CIMAP1B, CIMIP6, CISD2, CKB, CLCN6, CLEC18A, CLIP1, CLNS1A, CNNM1, CNPY2, CNPY4, CNRIP1, CNTNAP1, COG4, COG5, COG8, COL9A2, COLEC12, CORO1C, CORO6, CPEB4, CPSF7, CPT1B, CREBRF, CREM, CRHR1, CRIM1, CRIP3, CRLF3, CSNK1G3, CSTPP1, CTC1, CTDP1, CTF1, CTNNA3, CTNNAL1, CTSH, CTSK, CTSS, CTU2, CUL2, CWF19L2, CWH43, CXCR4, CYBRD1, CYP2C19, CYP4V2, CYTH1, DAG1, DAGLB, DCHS2, DCLRE1B, DCPS, DCST1, DCST2, DCUN1D4, DDB2, DDT, DDTL, DDX10, DDX19A, DDX19B, DDX56, DDX59, DDX6, DEK, DENND5A, DGKH, DGKQ, DHODH, DHX36, DHX58, DHX8, DIDO1, DISP1, DLST, DMAC2, DMPK, DMRTA1, DMWD, DNAH10, DNAL1, DNM2, DOK2, DPT, DPY19L4, DST, DTX2, DYNLT4, ECM1, EDEM2, EDNRA, EFCAB13, EFCAB5, EFEMP1, EFNA1, EFNA3, EHBP1L1, EHD4, EIF2B2, EIF2S2, EIF5A, EIF6, ELAPOR1, EMC2, ENOSF1, ENPEP, ENSA, ENTPD7, ENTREP3, EPB41L1, EPHA3, ERAP1, ERAP2, ERBB2, ERCC3, ERCC6L2, ERICH4, ESR2, ESYT3, ETFA, EXOSC10, EXOSC5, EXOSC6, F10, F11, F2, F2R, F2RL1, F5, FA2H, FADS1, FADS2, FADS3, FAIM, FAM107B, FAM117B, FAM120AOS, FAM13B, FAM149A, FAM149B1, FAM177B, FAM43A, FBF1, FBN2, FBXL19, FBXL20, FBXL22, FBXO44, FCGR2B, FCHO1, FDPS, FDX2, FEN1, FER, FES, FEZ2, FGD5, FGD6, FHL3, FHL5, FIGN, FIRRM, FKBP1A, FKBP7, FKRP, FLNB, FLT1, FNDC1, FNDC3B, FNTB, FOXF2, FOXP2, FRS2, FSBP, FTL, FTO, FUBP1, FURIN, FUT1, FUT2, FUT8, GAL3ST4, GALNT4, GATA2, GATC, GBGT1, GDF5, GDI2, GEM, GEN1, GFOD2, GFPT1, GGCX, GGT7, GIGYF2, GIT1, GJA1, GLT8D2, GMCL1, GMEB2, GNA12, GNB2, GNB4, GNGT2, GNL3, GNLY, GNMT, GOLPH3L, GP6, GPR146, GPR155, GPR160, GPR17, GPR37, GPR68, GPR84, GRAMD1A, GRB7, GRPEL1, GSDMB, GSPT1, GSS, GSTM1, GSTM4, GSTO1, GSTO2, GSTT2B, GTF2I, GTF2IRD2, GUCY1A1, GUCY1B1, GXYLT2, HAGHL, HAPLN3, HAUS6, HBP1, HDDC2, HEATR3, HECTD4, HELLS, HHEX, HHIPL1, HHIPL2, HLF, HMBS, HMGXB4, HNRNPUL1, HORMAD1, HOXB2, HOXB3, HOXB7, HP, HPR, HSD17B6, HSD3B7, HSF2, HSF2BP, HSPA4, HSPB9, HTR2A, ICA1L, ID1, IDUA, IFI35, IFT70B, IFT80, IGF1R, IGF2R, IKZF3, IL20RB, IL27, IL34, IL6R, ILRUN, INA, INKA1, INPP5B, INTS8, IP6K1, IP6K2, IPO9, IQCH, IRAK1BP1, IREB2, IRF5, IRS1, ISOC1, ITGB1, ITPRIP, JAZF1, JCAD, JMJD7, JPH4, KANK2, KAT8, KBTBD6, KBTBD7, KCND3, KCNE2, KCNH2, KCNH4, KCNIP2, KCNK5, KCNN3, KCTD14, KCTD18, KDM1B, KDM3B, KDM6B, KIAA0586, KIF3C, KIFAP3, KLC1, KLF12, KLHL35, KLKB1, KMT5A, KNTC1, KPNA4, KRI1, L3MBTL3, LAMTOR4, LAMTOR5, LCAT, LEF1, LIME1, LIMS2, LIPA, LIPC, LMAN1, LMF2, LMOD1, LNPEP, LONP2, LOXL4, LPA, LPL, LRAT, LRCH1, LRP1, LRP4, LRRC10, LRRC3, LRRC34, LRRC37A, LTK, LUC7L2, MAD2L1, MADD, MAFF, MAGI3, MAIP1, MAMDC2, MAMSTR, MANBA, MAP1LC3A, MAP1S, MAP3K11, MAP3K2, MAP4, MAPK12, MAPKAPK5, MAPKBP1, MAPT, MARCHF2, MARK3, MAT2A, MAX, MBD2, MBLAC1, MCL1, MCM4, MECOM, MED19, MEF2D, MEI1, MEPCE, METTL18, METTL8, MEX3C, MFGE8, MFN1, MGA, MGAT3, MIA3, MIEF1, MIF, MKRN2, MKX, MLH3, MMUT, MORF4L1, MOV10L1, MPDU1, MPHOSPH6, MPHOSPH9, MPND, MRAS, MRFAP1, MRPL35, MRPL38, MRPL9, MRPS16, MRPS21, MRPS6, MSL2, MST1R, MTAP, MTCH2, MTCL1, MTHFD1, MTHFD1L, MTHFR, MTMR11, MTOR, MTRFR, MUC1, MXD4, MXRA7, MYBPC3, MYH7, MYH7B, MYNN, MYO1C, MYO1F, MYOZ1, N4BP2L2, NAA25, NAA38, NAA80, NACA, NAGLU, NBEAL1, NBEAL2, NBR1, NCOA6, NDRG3, NDST2, NDUFB10, NECTIN2, NEK4, NEK9, NEO1, NEURL1, NEURL4, NFATC2IP, NFS1, NFU1, NFYC, NIP7, NKPD1, NLRC3, NME2, NME6, NME7, NMT2, NOC3L, NPAT, NPC1, NPC1L1, NPM2, NPM3, NR1H3, NR2C1, NRBF2, NREP, NRP1, NSF, NSG2, NT5C1A, NT5C2, NT5DC2, NTMT2, NTN5, NUP160, NUPR1, NXT1, OBP2B, OCIAD1, OGFOD2, OLFM2, OLFML3, OPRL1, OR51B6, OR51E1, ORMDL3, OSBP2, OSR1, PABPC4, PACSIN3, PAFAH1B1, PALMD, PAPLN, PARN, PARP1, PARP12, PBXIP1, PCCB, PCGF6, PCID2, PCM1, PCNX3, PCSK9, PDCD11, PDCD2, PDE5A, PDF, PDGFD, PDLIM7, PDPR, PDXK, PEMT, PEX6, PFKFB2, PFKFB4, PGAP3, PGF, PGP, PHACTR1, PHACTR4, PHC3, PHLDB2, PHTF1, PIBF1, PIGU, PIGV, PIK3CB, PILRA, PILRB, PITX3, PKD1L3, PLA2G4B, PLA2G6, PLAU, PLCE1, PLCXD2, PLEKHG3, PLEKHH3, PLEKHM1, PLEKHO2, PLN, PMF1, PNMT, POC1B, POFUT4, POGLUT3, POGZ, POLE3, POLI, POLR2J, POLR3H, POM121C, POP5, POT1, PPFIA4, PPFIBP2, PPIL6, PPP1CB, PPP1R13B, PPP1R14A, PPP1R1B, PPP1R3G, PPP3R1, PRAM1, PREX1, PRKAR1A, PRKAR2B, PRKCE, PRKCI, PRKD2, PRKD3, PRKRA, PRMT7, PROB1, PROC, PROCR, PROK1, PROSER2, PROX2, PROZ, PRPF6, PRPSAP2, PRRX1, PRSS53, PSMA4, PSMA5, PSMB1, PSMB4, PSMB5, PSMB7, PSMC3, PSMD13, PSMD4, PSRC1, PTK2, PTP4A2, PTPMT1, PTPN22, PTPRJ, PVRIG, PXMP4, QPCTL, R3HCC1L, RAB15, RAB1A, RAB23, RAB30, RAB44, RAB5C, RAC1, RAD51AP2, RAI1, RALGDS, RAPSN, RASGRP1, RASIP1, RBFOX2, RBL1, RBM17, RBM5, RBM6, RCC1L, RDH5, RDX, REEP1, REEP2, RELT, RETREG3, REXO4, RFTN2, RFWD3, RFX7, RGL3, RGS19, RGS3, RHOT1, RIBC2, RIC8A, RIIAD1, RIN1, RIOK3, RIOX1, RMC1, RMP24, RND2, RNF114, RNF123, RNF144B, RNF166, RNF181, RNF40, RNF43, RNFT1, RPA1, RPAP1, RPN1, RPS2, RPS6KL1, RRBP1, RRP12, RRP1B, RSL1D1, RSRC2, RTEL1, RTN4RL1, RUNDC1, S1PR5, SAMHD1, SATB2, SBK1, SBNO1, SCAND1, SCARA5, SCARB1, SCD, SCGB1C1, SCHIP1, SCMH1, SCN10A, SCRN2, SCRN3, SCYL3, SDCBP2, SEC24C, SEC31A, SEC62, SELE, SELENOO, SELL, SELP, SEMA3F, SEMA4A, SEMA5A, SENP7, SERINC1, SERPINF1, SETD1A, SETDB1, SF3A3, SF3B1, SF3B3, SFR1, SGF29, SH2B1, SH3PXD2A, SHBG, SHISA4, SHISA5, SHROOM3, SIK3, SIPA1, SIRAL2, SIRT3, SIRT4, SKAP1, SLC10A4, SLC12A2, SLC12A4, SLC12A7, SLC16A1, SLC16A4, SLC20A2, SLC22A1, SLC22A3, SLC22A5, SLC25A32, SLC25A35, SLC25A44, SLC26A4, SLC27A2, SLC27A6, SLC2A11, SLC2A12, SLC2A4RG, SLC2A6, SLC2A9, SLC35D4, SLC35F1, SLC37A4, SLC38A3, SLC39A13, SLC44A2, SLC4A7, SLC5A3, SLC71A2, SLK, SMARCA4, SMC1B, SMC4, SMC6, SMCHD1, SMIM43, SMIM8, SMPD2, SMPDL3A, SMYD4, SNF8, SNRPC, SNRPD2, SNTB2, SNX27, SORT1, SPATS2L, SPDYA, SPDYE6, SPOCD1, SPON1, SPPL3, SPSB1, SPTBN1, SPTBN5, SRC, SREBF1, SRMS, SRR, SSC4D, SSH2, SSPN, STAG3, STAT3, STIM1, STK31, STKLD1, STMN3, STN1, STX17, STX19, STX1B, STX4, STXBP5, SULT1A2, SURF1, SURF2, SURF6, SUSD2, SWAP70, SYMPK, SYNE1, SYNE2, SYNPO2L, SYPL2, TAB1, TAB2, TAF1A, TAGLN3, TARS2, TBC1D7, TBX20, TC2N, TCEA2, TCEA3, TCF21, TCL1A, TCTA, TDRD10, TEN1, TENT2, TERF1, TERF2, TERF2IP, TEX9, TGS1, THBS3, THOC5, THRB, TIMP3, TIPARP, TJP2, TK2, TLCD5, TLDC2, TLR3, TMCC3, TMED4, TMED5, TMED6, TMEM106A, TMEM106B, TMEM116, TMEM150A, TMEM170A, TMEM176A, TMEM184B, TMEM258, TMEM68, TMEM94, TNFRSF13C, TNFRSF6B, TNFSF12, TNKS, TNNT3, TOM1, TOM1L2, TP53INP1, TP53INP2, TPMT, TRAF1, TRAFD1, TRAPPC14, TRIM59, TRIM65, TRMT13, TRMT61B, TRPC4AP, TSC22D4, TSNAXIP1, TSPAN15, TSPAN3, TTC21A, TTC27, TTLL6, TUBG2, TUFM, TYMP, TYRO3, TYW5, UBA7, UBAP1, UBE2D3, UBE2G1, UBE2R2, UBE2Z, UBL4B, UCKL1, UFD1, UFL1, UNC119B, UNC13D, UPK3B, UQCC1, UQCC5, USP34, USP36, USP38, USP39, USP53, USP54, USP8, UTP11, UTP15, UTP18, VAMP2, VAMP5, VAT1, VCL, VDAC2, VEZT, VGLL2, VIPR2, VIRMA, VKORC1, VPS11, VPS37B, VPS4A, VSNL1, WBP2, WDR48, WDR88, WIPF1, WNT3, WWP2, XCL1, XCL2, XPO6, XPO7, XXYLT1, YBX1, YLPM1, ZBTB1, ZBTB25, ZBTB38, ZBTB46, ZBTB7B, ZC2HC1C, ZCCHC14, ZCCHC7, ZCCHC8, ZCWPW1, ZDHHC18, ZEB2, ZFHX3, ZFYVE1, ZKSCAN1, ZMYND10, ZNF10, ZNF236, ZNF257, ZNF292, ZNF3, ZNF304, ZNF408, ZNF43, ZNF571, ZNF589, ZNF646, ZNF652, ZNF664, ZNF668, ZNF676, ZNF749, ZNF827, ZNF98, ZNG1A, ZPR1, ZZEF1
Column: 41467_2025_63707_MOESM18_ESM.xlsx-Supplementary_Data_16-Unnamed_3

Genes (1033): AAMDC, AARSD1, ABL1, ABO, ACAA1, ACADSB, ACAN, ACE, ACHE, ACOT13, ACOX1, ACP6, ACRBP, ACTA2, ACVRL1, ACY1, ACYP1, ADA, ADAM15, ADAM23, ADAMTS13, ADAMTS16, ADAMTS4, ADAMTS8, ADAMTSL2, ADAMTSL4, ADD1, ADGRB3, ADGRE1, ADH1B, ADM, AFAP1, AFM, AGR2, AGRN, AGRP, AHNAK, AHSG, AKAP12, AKR1B1, AKT3, ALDH1A1, ALDH3A1, ALDH5A1, AMN, AMOTL2, AMY2A, AMY2B, ANGPT2, ANGPTL1, ANGPTL3, ANGPTL4, ANGPTL7, ANKMY2, ANKRD54, ANPEP, ANXA11, ANXA2, ANXA3, ANXA4, ANXA5, AOC1, AP3B1, APBB1IP, APCS, APEX1, APOA1, APOA2, APOA4, APOBR, APOC1, APOE, APOF, APOH, APOL1, APP, ARG1, ARHGAP25, ARHGEF10, ARSA, ARSB, ART3, ART5, ASGR1, ASGR2, ASPN, ASPSCR1, ATOX1, ATP5IF1, ATRAID, ATXN2L, ATXN3, AXIN1, AXL, AZU1, B3GNT7, B4GALT1, BACC1, BAMBI, BCAM, BCAT1, BCL2, BCR, BGLAP, BID, BLMH, BLNK, BLVRB, BMP10, BMP6, BNIP3L, BOLA1, BPIFA2, BPIFB2, BRSK2, BTC, BTD, C19orf12, C1QTNF1, C1QTNF5, C1RL, C1S, C1orf116, C3, C7, C9, CA1, CA11, CA14, CA3, CA4, CA6, CACYBP, CALB2, CALCOCO1, CALCOCO2, CANT1, CAPG, CAPS, CASP1, CASP10, CASP7, CASP8, CASP9, CAT, CBS, CCDC134, CCL11, CCL13, CCL23, CCL24, CCL26, CCL4, CCN1, CCN2, CCN5, CCS, CD101, CD14, CD164, CD164L2, CD200, CD209, CD226, CD274, CD276, CD28, CD2AP, CD300LF, CD300LG, CD302, CD34, CD36, CD38, CD40, CD46, CD48, CD58, CD6, CD7, CD72, CDA, CDC27, CDH1, CDH15, CDH17, CDH6, CDHR1, CDKN1A, CEACAM1, CEACAM16, CEACAM19, CEACAM21, CEACAM5, CELA3A, CELSR2, CEMIP2, CENPF, CEP112, CEP170, CEP85, CFH, CFHR5, CGA, CGREF1, CHAC2, CHCHD10, CHI3L1, CHL1, CHMP1A, CIAPIN1, CILP, CKAP4, CLEC10A, CLEC14A, CLEC1A, CLEC4G, CLEC4M, CLEC5A, CLEC7A, CLIP2, CLPS, CNPY4, CNTN1, CNTN2, CNTN3, CNTN4, CNTNAP4, COCH, COL15A1, COL24A1, COL2A1, COL4A1, COL5A1, COL6A3, COMT, CPA1, CPA4, CPB2, CPE, CPOX, CPQ, CPVL, CPXM2, CR1, CRACR2A, CRELD1, CRHBP, CRIM1, CRIP2, CRISP3, CRNN, CRYBB1, CRYZL1, CSF1, CSF1R, CSF2, CSF3, CSF3R, CSPG4, CST3, CST6, CTBS, CTF1, CTRB1, CTRL, CTSF, CTSL, CTSO, CTSS, CTSZ, CWC15, CX3CL1, CXCL10, CXCL11, CXCL12, CXCL14, CXCL17, CXCL5, CXCL9, DAG1, DARS1, DBH, DBI, DBN1, DCBLD2, DCC, DCTPP1, DCXR, DDAH1, DDC, DDHD2, DDT, DKK1, DLK1, DLL1, DNAJA4, DNAJB1, DNAJB14, DNAJC21, DNMBP, DNPEP, DOC2B, DOK2, DPEP1, DPEP2, DPP4, DPP7, DPT, DSC2, DSG2, DSG4, DTNB, DTX3, DUSP13B, DUSP29, DYNLT1, EBAG9, ECI2, ECM1, EDDM3B, EDN1, EFEMP1, EFHD1, EFNA1, EFNA4, EGF, EIF2AK2, EIF4G3, EIF5, ELN, ELOA, ENAH, ENDOU, ENG, ENO3, ENPP2, ENPP6, ENPP7, ENTPD6, EPHA1, EPHA2, EPHB4, EPHB6, EPS8L2, ERBB2, ERBB4, ERC2, ERI1, ERN1, ERP44, ESAM, EVI5, EXTL1, F10, F11, F11R, F12, F13B, F2, F2R, F3, F7, FABP2, FABP3, FABP5, FABP9, FADD, FAM20A, FAM3C, FAS, FASLG, FBP1, FCER2, FCGR2A, FCGR2B, FCGR3B, FCN1, FCRL5, FDX1, FES, FGA, FGF21, FGF23, FGF5, FGFBP1, FGFBP2, FGFBP3, FGL1, FGR, FKBP1B, FKBP4, FKBP5, FKBP7, FLRT2, FLT3LG, FLT4, FN1, FOLH1, FOLR3, FST, FSTL1, FUCA1, FURIN, FUT8, FXN, FXYD5, GAL, GALNT10, GALNT2, GAS2, GAS6, GATD3, GDF15, GFRA2, GFRA3, GFRAL, GGT1, GGT5, GHR, GIMAP7, GIP, GIPC2, GIT1, GLB1, GLO1, GLT8D2, GM2A, GMPR, GMPR2, GNAS, GNLY, GNPDA2, GOLGA3, GOLM2, GOT1, GP1BA, GP5, GP6, GPA33, GPHA2, GPIHBP1, GRAP2, GRIK2, GRK5, GRN, GRPEL1, GSTA1, GSTA3, GSTM4, GSTP1, GSTT2B, GUCA2A, GUSB, GZMH, HADH, HAGH, HBQ1, HCLS1, HDDC2, HDGFL2, HEBP1, HEG1, HEXIM1, HGFAC, HIP1, HIP1R, HMBS, HMCN2, HMOX2, HNMT, HPGDS, HPSE, HRG, HS1BP3, HS3ST3B1, HS6ST1, HSBP1, HSDL2, HSPA2, HSPB1, HYAL1, HYOU1, ICAM1, ICAM2, ICAM3, ICAM4, ICAM5, ICOSLG, IDO1, IFI30, IFIT3, IFNGR2, IFNL1, IGF1R, IGFBP1, IGFBP3, IGFBP6, IGFBP7, IGFBPL1, IGSF8, IGSF9, IL10RA, IL10RB, IL12B, IL17C, IL17F, IL17RA, IL18BP, IL18R1, IL19, IL1R1, IL1RAP, IL1RN, IL20RB, IL31RA, IL32, IL34, IL36A, IL36G, IL36R, IL4R, IL6R, IL7R, IMMT, ING1, INHBB, INHBC, INPP1, IQGAP2, ITGA5, ITGA6, ITGAL, ITGAM, ITGAV, ITGB2, ITGB5, ITGBL1, ITIH1, ITIH3, ITIH4, ITIH5, JAM2, KEL, KHK, KIRREL2, KIT, KLB, KLK1, KLK12, KLK13, KLK14, KLKB1, KLRD1, LACTB2, LAG3, LAIR2, LAMP1, LAT, LATS1, LAYN, LDLRAP1, LECT2, LGALS3, LGALS4, LGALS8, LGALS9, LHB, LILRA5, LILRA6, LILRB5, LMNB1, LMOD1, LONP1, LPA, LPCAT2, LPL, LPO, LRCH4, LRG1, LRIG1, LRP11, LRRC25, LRRC38, LRRFIP1, LRTM2, LSP1, LTA4H, LTBP3, LY6D, LY75, LY9, LYVE1, MAMDC4, MANF, MAP4K5, MAPK13, MAPK9, MASP1, MATN3, MAVS, MAX, MDGA1, MDH1, MDK, MEGF10, MEGF11, MEGF9, MEP1B, MERTK, MET, MGLL, MIF, MILR1, MINK1, MMP1, MMP12, MMP13, MMP3, MMUT, MPHOSPH8, MPI, MPO, MSLN, MSR1, MSRA, MST1, MTIF3, MTUS1, MUC13, MVK, MYDGF, MYO9B, NAA80, NADK, NAGA, NAGK, NAGPA, NCAM1, NCAM2, NCAN, NCF2, NCR1, NCR3LG1, NECTIN4, NELL1, NEO1, NEXN, NFATC1, NFE2, NFKB1, NFU1, NHERF2, NIT2, NME3, NMI, NMNAT1, NOMO1, NOTCH2, NOTCH3, NPC2, NPHS1, NPL, NPPB, NPTX2, NPTXR, NPY, NRCAM, NRP1, NRP2, NSFL1C, NT5C, NT5C3A, NUDT2, NUDT5, NUMB, OBP2B, OGA, OGN, OMD, OMP, OPLAH, ORM1, OSMR, OSTN, OTOA, P4HB, PACS2, PAFAH2, PAG1, PAM, PAMR1, PARD3, PARK7, PARP1, PBLD, PBXIP1, PCBP2, PCDH1, PCDH7, PCDH9, PCSK7, PCSK9, PDCD1, PDCD1LG2, PDCD6, PDE5A, PDGFRA, PDGFRB, PDIA3, PDIA4, PDLIM7, PEAR1, PEBP1, PECR, PENK, PEPD, PER3, PFKFB2, PGD, PGF, PGLYRP4, PHACTR2, PI16, PIBF1, PIK3IP1, PILRA, PILRB, PINLYP, PKD1, PKD2, PKLR, PKN3, PLA2G10, PLA2G15, PLA2G1B, PLAT, PLAU, PLCB2, PLEKHO1, PLG, PLTP, PLXDC2, PLXNB2, PMM2, PMVK, PODXL2, POMC, PON1, PON2, PPCDC, PPM1F, PPP1R14A, PPP2R5A, PRAP1, PRCP, PRDX1, PRDX3, PRDX5, PRDX6, PRG2, PRG3, PRKAB1, PRKD2, PRKG1, PRND, PROC, PROCR, PROK1, PROS1, PRRT3, PRSS22, PRSS27, PRSS53, PRSS8, PRTG, PSAPL1, PSMD9, PSRC1, PSTPIP2, PTK7, PTN, PTPRF, PTPRH, PTPRR, PTPRZ1, PTS, PVALB, PVR, PXDNL, PXN, PYDC1, PYY, QPCT, RAB11FIP3, RAB2B, RAB44, RABEP1, RABEPK, RABGAP1L, RALB, RALY, RARRES2, RBPMS2, REEP4, REG1A, REG1B, REG3A, REG3G, REG4, RET, RGMA, RGMB, RHOC, RILPL2, RNASE4, RNASEH2A, RNF43, ROBO2, ROBO4, RPA2, RPE, RSPO3, S100A14, S100A16, S100A4, SAMD9L, SAXO6, SCAMP3, SCARA5, SCARB2, SCARF2, SCP2, SCPEP1, SCRN1, SDC1, SDCCAG8, SDHB, SDK2, SEC31A, SEL1L, SELE, SELL, SELP, SELPLG, SEMA3F, SERPINA1, SERPINA11, SERPINA3, SERPINA6, SERPINA9, SERPINB6, SERPINB8, SERPINC1, SERPINE1, SERPINE2, SERPINF1, SERPINF2, SERPINI1, SETMAR, SEZ6, SEZ6L2, SF3B4, SFRP4, SH2B3, SH3GLB2, SHBG, SHISA5, SHMT1, SIGLEC1, SIGLEC8, SIGLEC9, SIL1, SIRPA, SIRT2, SKAP1, SLAMF6, SLC16A1, SLC39A5, SLITRK1, SLITRK6, SLMAP, SLURP1, SMAD3, SMOC2, SMPD1, SMPD3, SMPDL3A, SNED1, SNX15, SNX2, SNX9, SOD1, SOD3, SORT1, SOST, SPAG1, SPARCL1, SPINK4, SPINK8, SPINT2, SPOCK1, SPON1, SPP1, SPRED2, SPTLC1, SSC4D, SSC5D, ST13, ST3GAL1, STAB2, STC1, STX4, STX7, STX8, SUGP1, SULT1A1, SULT2A1, SUMF1, SUMF2, SUSD1, SUSD2, SUSD4, SV2A, SWAP70, TACC3, TARBP2, TBC1D17, TBCA, TBCB, TCL1A, TCN2, TEF, TF, TFF1, TFF2, TFPI, TGFB1, TGFB2, TGFBR3, TGM2, THBS2, THOP1, TIE1, TIGAR, TIMD4, TIMM10, TIMP2, TIMP3, TIMP4, TJAP1, TK1, TLR1, TLR4, TMED8, TMEM106A, TMPRSS5, TNC, TNFRSF11B, TNFRSF12A, TNFRSF13B, TNFRSF13C, TNFRSF17, TNFRSF6B, TNFRSF9, TNFSF12, TNFSF13, TNFSF13B, TNFSF8, TNN, TNR, TOP2B, TOR1AIP1, TP53, TPMT, TPP1, TPPP3, TPSAB1, TRDMT1, TREH, TRIM25, TRIM5, TRIM58, TSPAN15, TSPAN8, TST, TWF2, TXN, TXNDC15, TXNDC9, TYMP, TYRO3, TYRP1, UBAC1, UBE2L6, UNC5D, UPB1, UROD, UROS, USP28, USP8, VAMP5, VAMP8, VASN, VAT1, VCAM1, VCAN, VCPKMT, VMO1, VPS4B, VSIG10, VSIG2, VSIR, VSNL1, VSTM2L, VTCN1, VTI1A, VWF, WARS1, WASHC3, WFDC1, WFDC12, WNT9A, WWP2, YAP1, YES1, YJU2, YOD1, ZBP1, ZBTB16, ZBTB17, ZP3, ZPR1
Column: 41467_2025_63707_MOESM20_ESM.xlsx-Supplementary_Data_18-Unnamed_2

Paper: PMC12485159 (part 3 of 4)
